Paper: PMC7811513
Source: Rummagene, which extracts columns of genes from supplementary tables. Genes are given as human symbols even where the study used another organism, and not in the table's order.

Column: 204_2020_Article_2939.nxml--Human
Caption: chosen, partially using archived tissue samples from previously published animal studies (Heise et al. 20**1**)  Selected orthologous CYP proteins in human, rat and mouseCYP1A1CYP1A2CYP2B6CYP2C8CYP2C9CYP2C19CYP2D6CYP2E1CYP3A4CYP3A5ABCB1ABCB11ABCC2ABCC3SLC10A1
Genes (15): ABCB1 CYP1A2 CYP2C19 CYP2C8 ABCC2 CYP3A5 CYP2B6 CYP2D6 SLC10A1 CYP2C9 CYP1A1 CYP2E1 ABCC3 ABCB11 CYP3A4
